Paper: PMC5987572
Gene lists read by software from the paper's tables and supplementary files (Rummagene). Names were converted to human gene symbols, whatever the organism studied; row order is not kept.

Column: 12864_2018_4828_MOESM2_ESM.xls-table_S1-Unnamed_2
Caption: synthetic genes’ promoter regions are randomly generated and then summarized for individual TF-binding motifs; **2**  Table S1. TFs deregulated in each lung cancer dataset. Columns are: DS (dataset), DIR (direction of regulation), TF, lfc (log2 fold change), p (differential t test p value), ntargs (number of targets deregulated) and targs (targets deregulated). Table S2. GO terms enriched in targets of each TF. Columns are: DS (dataset), DIR (direction of regulation), TF, GO, Term, Annotated (Number of genes annotated and recognized in GO term), GOI (Number of deregulated targets for each TF), Hits (TF targets annotated in the GO term), OR (odds ratio), pFisher (Fisher’s Exact Test p value) and Genes (Gene Hits). Table S3. Evaluation of SVM parameters. Different parameter combinations were used to set up the OC-SVM model for training. Each model was used to predict a TF network, which was then applied to the LUSC dataset to see if the two positive control TFs (TP63 and SOX2) can be recalled. Table S4. Evaluation of differential analysis parameters. Several combinations of log2fc and q value thresholds were applied to determine up- and down-regulated genes in the LUSC dataset, which are further used for TF identification. The identified TFs are compared with each other to evaluate the procedural robustness upon the various parameter choices. Top left and right: summarizing tables; Bottom: detailed tables of TFs identified in each parameter combination. (XLS 3594 kb)
Genes (164): AR ARID5A ASCL1 ATF4 BARX1 BATF3 BCL6 BHLHE41 CEBPA CENPB CREB3L1 DMRT3 E2F1 E2F2 E2F3 E2F6 E2F7 E2F8 EBF1 EGR1 EGR2 ELF1 ELF3 ELF5 ELK3 ERF ERG ESR1 ESRRA ETS1 ETV1 ETV4 FLI1 FOS FOSL1 FOSL2 FOXA2 FOXF2 FOXK1 FOXO1 FOXO3 FOXO4 FOXP1 FOXP3 GATA1 GATA2 GATA3 GATA5 GFI1 GFI1B GLIS2 GLIS3 HEY2 HIC1 HLF HLTF HMBOX1 HOXA10 HOXA5 HOXB5 HOXC10 HOXC13 HOXD13 HSF2 HSF4 ID2 ID4 INSM1 IRF1 IRF8 JDP2 JUNB JUND KLF12 KLF13 KLF16 KLF4 KLF5 LEF1 LHX2 LHX6 LHX9 LIN54 MAFB MEF2A MEF2C MEF2D MEIS1 MEIS2 MEOX1 MEOX2 MITF MSC MYBL2 NFATC1 NFATC2 NFATC3 NFE2 NFE2L2 NFIX NFKB1 NKX2-1 NKX2-5 NPAS2 NR2C2 NR2F1 NR2F6 NR3C1 NR3C2 NR4A2 NR5A2 OTX1 PAX6 PAX9 PBX1 PITX1 PKNOX1 PKNOX2 POU6F2 PPARG RARA RARB RARG REST RFX2 RFX5 RORA RUNX3 RXRA RXRG SOX17 SOX2 SPDEF SPI1 SREBF2 STAT3 STAT4 TBP TBX2 TBX5 TCF12 TCF21 TCF3 TCF4 TCF7L2 TEAD3 TF TFAP2A TFAP2C TFAP4 TFCP2 TFEB TFEC THAP1 TP63 TP73 VENTX XBP1 YY1 ZBTB33 ZBTB7A ZEB1 ZNF143 ZNF423

Column: 12864_2018_4828_MOESM2_ESM.xls-table_S2-Unnamed_2
Genes (167): AR ARID5A ASCL1 ATF4 BARX1 BATF3 BHLHE40 BHLHE41 CEBPA CENPB CREB3L1 DMRT3 E2F1 E2F2 E2F3 E2F6 E2F7 E2F8 EBF1 EGR1 EGR2 ELF1 ELF3 ELF5 ELK3 ERF ERG ESR1 ESR2 ESRRA ETS1 ETV1 ETV4 FLI1 FOS FOSL1 FOSL2 FOXA2 FOXF2 FOXK1 FOXO1 FOXO3 FOXO4 FOXP1 FOXP3 GATA1 GATA2 GATA3 GATA5 GFI1 GFI1B GLIS2 GLIS3 HEY2 HIC1 HLF HLTF HMBOX1 HOXA10 HOXA5 HOXB2 HOXB5 HOXC10 HOXC13 HOXD13 HSF2 HSF4 ID2 ID4 INSM1 IRF1 IRF8 JDP2 JUNB JUND KLF12 KLF13 KLF16 KLF4 KLF5 LEF1 LHX2 LHX6 LHX9 LIN54 MAFB MEF2A MEF2C MEF2D MEIS1 MEIS2 MEOX1 MEOX2 MITF MSC MYBL2 NFATC1 NFATC2 NFATC3 NFE2 NFE2L2 NFIX NFKB1 NKX2-1 NKX2-5 NPAS2 NR2C2 NR2F1 NR2F6 NR3C1 NR3C2 NR4A2 NR5A2 OTX1 PAX6 PAX9 PBX1 PITX1 PKNOX2 POU6F2 PPARG RARA RARB RARG REST RFX2 RFX5 RORA RREB1 RUNX1 RUNX3 RXRA RXRG SOX17 SOX2 SPDEF SPI1 SREBF2 STAT3 STAT4 TBP TBX2 TBX5 TCF21 TCF3 TCF4 TCF7L2 TEAD3 TF TFAP2A TFAP2C TFAP4 TFCP2 TFEB TFEC THAP1 TP63 TP73 VDR VENTX XBP1 YY1 ZBTB33 ZBTB7A ZEB1 ZNF143 ZNF423

Column: 12864_2018_4828_MOESM2_ESM.xls-table_S4-Unnamed_2
Genes (93): AR ARID5A BATF3 BHLHE41 CEBPG CREB3L1 DMRT3 E2F1 E2F2 E2F3 E2F6 E2F7 E2F8 EBF1 ELK3 ERG ESR1 ETS1 ETV1 FLI1 FOS FOSL1 FOXA2 FOXO4 FOXP1 GATA1 GATA2 GATA5 GFI1 GLIS2 GLIS3 HIC1 HOXA10 HOXA5 HOXC13 HOXD13 HSF2 ID2 ID4 IRF1 IRF8 JDP2 JUND KLF13 KLF16 KLF5 LHX4 MEF2C MEF2D MEOX2 MITF MYBL2 NFATC2 NFE2 NFE2L2 NFIX NR2C2 NR2F1 NR3C1 NR3C2 NR5A2 OTX1 PAX9 PITX1 PKNOX2 POU6F2 RARA RARG RXRG SOX17 SOX2 SPDEF SPI1 STAT4 TBX2 TBX5 TCF21 TCF3 TCF4 TF TFAP2A TFAP2C TFAP4 TFCP2 TFEB TFEC TP63 TP73 VENTX XBP1 YY1 ZEB1 ZNF423
